Paper: PMC4773781
Gene lists read by software from the paper's tables and supplementary files (Rummagene). Names were converted to human gene symbols, whatever the organism studied; row order is not kept.

Column: jcm-05-00025.nxml--Gene_s
Caption: same exclusion criteria left a total number of 10 studies, which are summarised in **Table 1**  Polymorphisms associated with LCn-3 PUFA intake and cancer riskFADS1 + FADS2COX2GSTM1, GSTT1, GSTP1ALOX12ALOX15COX1FADS1FADS1, FADS2 + FADS3PGESEP4FADS cluster
Genes (7): ALOX12 ALOX15 FADS1 MT-CO1 MT-CO2 PTGER4 PTGES
